Gene lists read by software from the paper's tables and supplementary files (Rummagene). Names were converted to human gene symbols, whatever the organism studied; row order is not kept.

Genes (18): RAMP1 LPP ACAP1 BEST1 SLC52A1 AGER FAT4 FSCN3 TMEM91 POLR2J2 SNX22 NCR3LG1 POLR2J3 FAT1 RAPGEF2 HERC1 SMOX PRPF31
Column: ijms-25-10714.nxml-Table_2-Based_on_False_Discovery_Rate

Genes (20): MIURF KRT14 DOHH POLR2J2 MZT2A KRT13 HERC1 CLEC11A TPGS1 RAPGEF2 FAT4 PCSK1N SCAND1 CIMAP1B PRR7 LPP EEA1 SAPCD1 MT-ND6 HES4
Column: ijms-25-10714.nxml-Table_2-Unnamed_1

Genes (18): PRPF31 TPGS1 FAT4 HERC1 CCDC85A FBXL15 PDZRN3 POLR2J2 GCNT4 GRIN3B AHNAK SPRR2E ZNF837 UBR4 EMP1 LIPH HBQ1 POLR2J3
Column: ijms-25-10714.nxml-Table_2-Unnamed_2

Genes (17): GARIN1A NUTM2E MEX3D PRAM1 TIGD3 COL6A2 TRPC3 GPRIN3 SBNO2 ITK MZT2A JUN PADI1 SCAND1 PCSK1N KLF2 ST8SIA4
Column: ijms-25-10714.nxml-Table_2-Unnamed_3

Paper: PMC11605242
